Paper: PMC7822835
Source: Rummagene, which extracts columns of genes from supplementary tables. Genes are given as human symbols even where the study used another organism, and not in the table's order.

Column: 41598_2021_81403_MOESM1_ESM.docx-0-Framework_type
Caption: XRF analysis of the Cu zeolite powders under He flow or under evacuation. Figure **S1**  Supplementary Information
Genes (5): C11orf65 TCFL5 FAU OPRM1 FER
